Paper: PMC7448566
Source: Rummagene, which extracts columns of genes from supplementary tables. Genes are given as human symbols even where the study used another organism, and not in the table's order.

Column: ol-20-04-11982.nxml--Gene_name
Caption: SFRP5 and FZD2 were downregulated in miR-424-5p mimic-transfected cells compared with the control cells (**Table IV**)  Expression of genes of the Wnt signaling pathwayWNT6WNT11DVL1RAC3FZD9SFRP5FZD2
Genes (7): FZD2, FZD9, WNT11, WNT6, RAC3, SFRP5, DVL1
